Paper: PMC13575906
Gene lists read by software from the paper's tables and supplementary files (Rummagene). Names were converted to human gene symbols, whatever the organism studied; row order is not kept.

Column: v1.xml-Table_1-Gene
Genes (20): NFE2L2, PCBP2, MET, KRAS, SEMA5A, LPIN1, GSTP1, LIPC, DNAJB1, CBS, PDE4D, SREBF2, LYN, TLR2, AGT, ESR1, AFP, PPARA, MERTK, HDAC9
